Paper: PMC13800846
Gene lists read by software from the paper's tables and supplementary files (Rummagene). Names were converted to human gene symbols, whatever the organism studied; row order is not kept.

Column: v1.xml-Table_2-Gene_Symbol
Genes (17): SLC25A37, ATG12, TIMM23, BECN1, MGST1, NDUFC1, SLC25A28, BACE1, MPC1, CISD1, TOMM20, NDUFA3, NDUFA1, GSTA3, SIRT4, SLC7A6, ADAM10
